Source: Rummagene, which extracts columns of genes from supplementary tables. Genes are given as human symbols even where the study used another organism, and not in the table's order.

Genes (19): AGER ALDH1A1 ALDH1A3 AQP4 AQP5 ETV5 IGFBP3 KLF4 LAMP3 MUC5AC NANOG NAPSA NKX2-1 POU5F1 SFTPB SFTPC SFTPD SLC34A2 SOX2
Column: 13287_2024_3883_MOESM1_ESM.docx-2-Gene

Genes (86): ABCA10 ABCC9 ABLIM3 ADAM12 ADH1B ALPL ANKRD37 AOC3 AOX1 ASPA ATP11A B3GALT2 CASP4 CASS4 CCDC68 CCNF CD44 CDCA8 CEBPD CHST2 CLDN2 CT45A1 CT45A10 CT45A5 DNMT3B DOCK10 E2F8 EDAR EME1 ENC1 ETV5 EXO1 FGFR2 GPR157 HAND2 HBE1 HBEGF HJURP HLA-B HLA-E IGFBP3 IL6 ITIH5 KCNJ15 KCNK17 KNSTRN KPNA2 LIMD1 LRRTM3 LSM4 MFSD2A MLC1 MYC NCAPH NEFH NHSL1 NLGN4Y PARPBP PPP1R3C PRDM1 PRSS12 PSMB9 PSMC5 PTGS2 RANBP3L RAPGEF5 RARB RASSF10 RND2 ROS1 RSPO3 SAMD9L SFTPB SLC10A2 SLC26A9 SLC5A6 SLCO2A1 TBX20 TIMELESS TMOD3 TNFAIP3 TNXB TRIM22 UBE2T VPS13C ZNF727
Column: 13287_2024_3883_MOESM4_ESM.xlsx-Hoja_1_-_DEG_8pcw_vs_12pcw-Unnamed_1

Genes (85): ABCA10 ABCC9 ABLIM3 ADAM12 ADH1B ALPL ANKRD37 AOC3 AOX1 ASPA ATP11A B3GALT2 CASP4 CASS4 CCDC68 CCNF CD44 CDCA8 CEBPD CHST2 CLDN2 CT45A1 CT45A10 CT45A5 DNMT3B DOCK10 E2F8 EDAR EME1 ENC1 ETV5 EXO1 FGFR2 GPR157 HAND2 HBE1 HBEGF HJURP HLA-B HLA-E IGFBP3 IL6 ITIH5 KCNJ15 KCNK17 KNSTRN KPNA2 LIMD1 LRRTM3 MFSD2A MLC1 MYC NCAPH NEFH NHSL1 NLGN4Y PARPBP PPP1R3C PRDM1 PRSS12 PSMB9 PSMC5 PTGS2 RANBP3L RAPGEF5 RARB RASSF10 RND2 ROS1 RSPO3 SAMD9L SFTPB SLC10A2 SLC26A9 SLC5A6 SLCO2A1 TBX20 TIMELESS TMOD3 TNFAIP3 TNXB TRIM22 UBE2T VPS13C ZNF727
Column: 13287_2024_3883_MOESM4_ESM.xlsx-Hoja_1_-_DEG_8pcw_vs_12pcw-Unnamed_2

Paper: PMC11346212
